Source: Rummagene, which extracts columns of genes from supplementary tables. Genes are given as human symbols even where the study used another organism, and not in the table's order.

Genes (8): CELF1 ELAVL1 HNRNPA1 KHDRBS1 MBNL1 SRSF2 SRSF3 TIAL1
Column: 42003_2021_1844_MOESM3_ESM.xlsx-Supplementary_Data_8-Unnamed_1
Caption: RT-PCR products generated with primers for A3B exons 4 and 6 shows the canonical (A3B**1**)  Supplementary Data 1

Paper: PMC7985488
